Paper: PMC5015259
Source: Rummagene, which extracts columns of genes from supplementary tables. Genes are given as human symbols even where the study used another organism, and not in the table's order.

Column: 12864_2016_3054_MOESM2_ESM.xlsx-Start-Unnamed_11
Genes (4): GGT1 MT-CO1 MT-ND3 ATM

Column: 12864_2016_3054_MOESM7_ESM.xlsx-invariable-Unnamed_1; 12864_2016_Article_3054.nxml--Unnamed_0
Caption: The base composition of the mt genes of 250 fishes is shown in Tables **1**  Average base composition (%) of the 13 protein-coding genes in mt genomes of 250 fishesH-strand codedND1ND2COICOIIATP8ATP6COIIIND3ND4LND4ND5Cyt bAverageL-strand codedND6
Genes (12): MT-CO3 MT-ATP6 MT-ND1 MT-ND3 MT-ND4 MT-ND6 MT-ATP8 MT-ND5 MT-ND4L MT-ND2 MT-CO2 MT-CO1
